Paper: PMC6399310
Gene lists read by software from the paper's tables and supplementary files (Rummagene). Names were converted to human gene symbols, whatever the organism studied; row order is not kept.

Column: fimmu-10-00183.nxml--Unnamed_0
Caption: Cell surface markers associated with immune functions are shown in Figure 2A (**Table 2**)  Immunophenotypes of cultured cells for 6 weeks (MFI)CD11cCD13CD14CD15HLA-ABCHLA-DRCD40CD80CD86CD83PDL-1CCR2CCR5CCR7CD62LE-CadherinCXCR4ICAM-1
Genes (13): ANPEP CCR2 CCR5 CCR7 CD14 CD40 CD80 CD83 CD86 CXCR4 FUT4 ICAM1 SELL
